Paper: PMC6322372
Source: Rummagene, which extracts columns of genes from supplementary tables. Genes are given as human symbols even where the study used another organism, and not in the table's order.

Column: medscimonit-24-9442.nxml--Gene_name
Caption: Survival analysis of the 13 differentially expressed KIF genes is shown in **Table 3**  Prognostic survival analysis according to the high or low level of 13 diagnostic KIF genes and OSKIF11HighLowKIF14KIF15KIF18AKIF18BKIF1AKIF20AKIF23KIF26BKIF2CKIF4AKIFC1KIFC2
Genes (43): KIF25, KIF3B, KIF3C, KIF14, KIFC3, KIF20A, KIF5A, KIF5B, KIF23, KIF1B, KIFAP3, KIF17, KIF4B, KIF15, KIF26B, KIF20B, KIFBP, KIF18A, KIF13B, KIF3A, KIF11, KIF5C, KIF9, KIF6, KIFC2, KIF13A, KIF27, KIF24, KIF16B, KIF21B, KIF21A, KIF12, KIF26A, KIF2C, KIF7, KIF1A, KIFC1, KIF4A, KIF22, KIF2A, KIF18B, KIF19, KIF1C

Column: medscimonit-24-9442.nxml--Gene
Genes (13): KIF20A, KIFC2, KIF14, KIF1A, KIF18A, KIF4A, KIF15, KIF26B, KIF2C, KIF18B, KIF11, KIF23, KIFC1
